Paper: PMC12328751
Gene lists read by software from the paper's tables and supplementary files (Rummagene). Names were converted to human gene symbols, whatever the organism studied; row order is not kept.

Column: 41598_2025_13034_MOESM1_ESM.pdf-31-Unnamed_1
Genes (15): ABAT ADCY4 ADRB2 APOE CFTR DMTN GATM GNB3 GNG13 GPD1 PDE2A PLCB3 PLK2 PPP2CA SLC8A2

Column: 41598_2025_13034_MOESM1_ESM.pdf-32-Unnamed_1
Genes (12): ACSL1 APOC1 APOC3 APOE ARV1 CFTR COL11A2 EIF2B4 MPZ MVK SCRIB SLC27A2
